Paper: PMC13588578
Gene lists read by software from the paper's tables and supplementary files (Rummagene). Names were converted to human gene symbols, whatever the organism studied; row order is not kept.

Column: v1.xml-Table_2-Gene_symbol
Genes (17): ADRB1, ADRB2, ADRB3, COL1A1, CREB1, FABP4, HMBS, IGF1, MYF5, MYH1, MYH2, MYH7, MYOD1, MYOG, RPS9, TAB1, ZNF423

Column: v1.xml-Table_9-Gene_symbol1
Genes (25): ATF4, EEF2K, FZD7, HSP90AA1, HSPB2, KLF5, MAP2K2, MAPK6, MEF2A, MSTN, MYF6, MYH1, NCOA1, PFKM, PKM, PLPP7, PRKAB2, RRAGD, SHISA2, SOX6, SRF, TMEM64, WWP1, ZBTB16, ZBTB7C

Column: v1.xml-Table_10-Gene_symbol1
Genes (25): ARRDC3, ARRDC4, ASPN, COX14, CRHR1, FABP3, GADD45A, GPAM, HES1, IFFO2, LPL, METRNL, NR4A2, PLIN5, RASL12, RDH13, RELT, RORC, SLC1A3, SMPX, TCIM, TMEM100, TRIB1, WDR86, ZNF750

Column: v1.xml-Table_11-Genes
Genes (15): ADRB1, ADRB2, COL1A1, CREB1, FABP4, IGF1, MSTN, MYF5, MYH1, MYH2, MYH7, MYOD1, MYOG, TAB1, ZNF423
